Paper: PMC9232268
Gene lists read by software from the paper's tables and supplementary files (Rummagene). Names were converted to human gene symbols, whatever the organism studied; row order is not kept.

Column: DataSheet_1.docx-0-Query
Caption: SASH3 was correlated with better OS, and associated with poor OS in SKCM ( **Supplementary Figure 1**)  Click here for additional data file
Genes (562): ABCA6, ABCD2, ABI3, ABI3BP, ACAP1, ACP5, ACSM5, ADA2, ADAP2, ADGRE1, ADGRG5, ADORA2A, ADORA3, AGAP2, AIF1, AKNA, ALOX5, ALOX5AP, ANKRD44, AOAH, AP1S2, APBB1IP, APOBEC3G, APOBEC3H, APOBR, APOC1, APOC2, APOL3, ARHGAP15, ARHGAP25, ARHGAP30, ARHGAP9, ARHGEF6, ARID5A, ASB2, ATP6V1B2, ATP8B4, B2M, BCL11B, BCL2A1, BHLHE41, BIN2, BLK, BTK, BTLA, BTN2A2, BTN3A1, BTN3A3, C11orf21, C16orf54, C19orf38, C1QA, C1QB, C1QC, C1R, C1orf162, C1orf54, C3AR1, CALHM2, CALHM6, CAMK4, CARD16, CARD8, CARD9, CASP1, CASS4, CCL19, CCL3, CCL4, CCL5, CCR1, CCR2, CCR4, CCR5, CCR6, CCR7, CCR8, CCRL2, CD101, CD14, CD163, CD180, CD19, CD1D, CD2, CD200R1, CD22, CD226, CD244, CD247, CD27, CD28, CD300A, CD300C, CD300LF, CD33, CD37, CD3D, CD3E, CD3G, CD4, CD40, CD40LG, CD48, CD5, CD52, CD53, CD6, CD68, CD69, CD72, CD74, CD79A, CD79B, CD80, CD83, CD84, CD86, CD8A, CD96, CEACAM21, CFP, CIITA, CLEC10A, CLEC12A, CLEC17A, CLEC4A, CLEC7A, CMKLR1, CNR2, CORO1A, COTL1, CPED1, CPVL, CR1, CRTAM, CRYBB1, CSF1R, CSF2RA, CSF2RB, CST7, CTLA4, CTSS, CXCL9, CXCR3, CXCR4, CXCR5, CXCR6, CYBB, CYLD, CYSLTR2, CYTH4, CYTIP, DAB2, DCANP1, DCSTAMP, DENND1C, DNAJC5B, DOCK10, DOCK11, DOCK2, DOCK8, DOK2, DOK3, DPEP2, EBI3, EMILIN2, EMP3, ENTPD1, EOMES, ETS1, EVI2A, EVI2B, FAM78A, FASLG, FCER1G, FCER2, FCGR1A, FCGR2A, FCGR2B, FCGR2C, FCGR3A, FCMR, FCN1, FCRL1, FCRL3, FCRL4, FCRL6, FCRLA, FERMT3, FGD2, FGD3, FGL2, FGR, FLI1, FLT3, FLT3LG, FMNL1, FMNL3, FNBP1, FOLR2, FOXP3, FPR1, FPR3, FUT7, FYB1, GAB3, GAL3ST4, GAPT, GAS7, GBP1, GBP4, GBP5, GFI1, GGTA1, GIMAP1, GIMAP2, GIMAP4, GIMAP5, GIMAP6, GIMAP7, GIMAP8, GLIPR1, GLIPR2, GM2A, GMFG, GMIP, GNAI2, GNG2, GNGT2, GPNMB, GPR132, GPR141, GPR174, GPR18, GPR183, GPR34, GPR55, GPR65, GPR82, GPR84, GPSM3, GRAP2, GYPC, GZMA, GZMH, GZMK, HAVCR2, HCK, HCLS1, HCST, HK3, HLA-B, HLA-DMA, HLA-DMB, HLA-DOA, HLA-DOB, HLA-DPA1, HLA-DPB1, HLA-DQA1, HLA-DQA2, HLA-DRA, HLA-DRB1, HLA-E, HLA-F, HSD11B1, HTRA4, HVCN1, ICAM3, ICOS, IFFO1, IFI30, IGFLR1, IGSF6, IKZF1, IL10, IL10RA, IL12RB1, IL16, IL18BP, IL18RAP, IL21R, IL2RA, IL2RB, IL2RG, IL3RA, IL4I1, IL7R, IL9R, INPP5D, IRAG2, IRF1, IRF4, IRF8, ITGA4, ITGAL, ITGAM, ITGAX, ITGB2, ITGB7, ITK, JAK2, JAK3, JAML, KBTBD8, KCNAB2, KCNK13, KLHL6, KLRB1, KLRG1, KLRK1, LAIR1, LAPTM5, LAT, LAT2, LAX1, LCK, LCP1, LCP2, LGALS2, LILRA1, LILRA4, LILRA6, LILRB1, LILRB2, LILRB3, LILRB4, LILRB5, LIPA, LPXN, LRRC25, LRRC8C, LSP1, LST1, LTA, LTB, LY86, LY9, LYL1, LYZ, MAFB, MAP4K1, MATK, MCOLN2, MEI1, MFNG, MILR1, MNDA, MPEG1, MPP1, MRC1, MS4A1, MS4A4A, MS4A6A, MS4A7, MSR1, MYO1F, NAALADL1, NCF1, NCF2, NCF4, NCKAP1L, NCR3, NFAM1, NKG7, NLRC3, NLRC4, NLRC5, NLRP3, NOD2, NPL, NRROS, NUGGC, OLR1, OSCAR, P2RX1, P2RX7, P2RY10, P2RY12, P2RY13, P2RY14, P2RY8, PARP15, PARVG, PDCD1, PDCD1LG2, PDE6G, PEAK3, PIK3AP1, PIK3CD, PIK3CG, PIK3R5, PIK3R6, PILRA, PLA2G2D, PLA2G4C, PLA2G7, PLCG2, PLD4, PLEK, PLEKHO1, PLEKHO2, PLXDC2, PLXNC1, POU2F2, PPM1M, PPP1R16B, PRAM1, PREX1, PRF1, PRKCB, PSTPIP1, PTAFR, PTCRA, PTGDR, PTGDS, PTGER4, PTGS1, PTPN22, PTPN6, PTPN7, PTPRC, PTPRCAP, PTPRO, PVRIG, PYHIN1, RAB33A, RAB8B, RAC2, RASAL3, RASGRP2, RASGRP3, RASGRP4, RASSF2, RASSF4, RBP5, RCSD1, RGL4, RGS18, RHOG, RHOH, RNASE6, RTN1, RUBCNL, RUNX3, S1PR4, SAMD3, SAMD9L, SAMHD1, SAMSN1, SASH3, SCIMP, SCML4, SELL, SELPLG, SERPING1, SH2B3, SH2D1A, SHISAL2A, SIGLEC1, SIGLEC10, SIGLEC11, SIGLEC5, SIGLEC7, SIGLEC8, SIGLEC9, SIRPA, SIRPB1, SIRPB2, SIRPG, SIT1, SLA, SLA2, SLAMF1, SLAMF6, SLAMF7, SLAMF8, SLC15A3, SLC1A3, SLC25A53, SLC2A9, SLC31A2, SLC37A2, SLC7A7, SLC8A1, SLC9A9, SLCO2B1, SLFN12L, SNAI3, SNX20, SOWAHD, SP140, SPATC1, SPI1, SPIB, SPN, SRGN, STAB1, STAC3, STAP1, STAT4, STAT5A, STK10, STX11, SUSD3, SYNE3, TAGAP, TASL, TBC1D10C, TBX21, TCL1A, TESPA1, TFEC, THEMIS, THEMIS2, TIFAB, TIGIT, TIPE2, TLR1, TLR10, TLR4, TLR7, TLR8, TM6SF1, TMC8, TMEM140, TMEM150B, TMEM229B, TMEM273, TMEM52B, TNFAIP8, TNFRSF13B, TNFRSF1B, TNFRSF8, TNFRSF9, TNFSF13B, TNFSF8, TRAF1, TRAF3IP3, TRAT1, TREM2, TREML1, TRIM22, TRPV2, TSPAN32, TTC24, TYROBP, UBASH3A, VAV1, VSIG4, VSIR, WAS, WDFY4, WIPF1, ZAP70, ZBP1, ZBTB32, ZC3H12D, ZEB2, ZNF80, ZNF804A, ZNF831
